Paper: PMC7076027
Gene lists read by software from the paper's tables and supplementary files (Rummagene). Names were converted to human gene symbols, whatever the organism studied; row order is not kept.

Column: 41598_2020_61496_MOESM3_ESM.xlsx-Sheet1-Supplementary_Table_S2_Detailed_analytical_characteristics_of_standard_curves_for_IGHA1_HBB_SERPINF1_AMBP_B2M_and_LYZ; 41598_2020_61496_MOESM2_ESM.xlsx-Reference_values-Supplementary_Table_S1_Reference_values_ng_mL_in_normal_plasma_or_less_often_in_CKD_patients; 41598_2020_Article_61496.nxml--Protein
Caption: was estimated at 6.54–112.52 ng/mL, based on the following formula 3.3*sd/slope: (https://www.ich.org/). (Supplementary Table **S2**)  Supplementary Table S2
Genes (5): AMBP B2M HBB LYZ SERPINF1
